Source: Rummagene, which extracts columns of genes from supplementary tables. Genes are given as human symbols even where the study used another organism, and not in the table's order.

Genes (18): CR2, SELL, CD69, CD14, CD40, CD86, CXCR4, PTPRC, FAS, MME, CD19, CXCR3, CD38, CXCR5, SDC1, CD24, CD27, FCER2
Column: jci-136-199528-s278.xlsx-Supplemental_Table_2-SLE_Flow_Cytometry_Panel

Genes (49): TIPARP, BMP2K, EIF2AK2, CMPK2, MNDA, CIMAP1B, MRPL44, XPNPEP1, B3GNT2, VRK2, USP18, RABGAP1L, HERC5, ZBTB16, CAPN2, ELMO1, ZHX3, TNFSF10, XAF1, IGLL5, MAP1LC3B2, COX5A, MEF2A, WDFY1, PDHB, HYCC1, IFITM3, CAMKK1, IFIT2, CLNS1A, LGALS3BP, RPL21, IFI44L, MX1, IFIT3, ARHGAP27, THUMPD2, SPATS2L, PXDC1, HDX, ODF2L, IFI44, PLSCR1, MAP2K6, SLC37A3, IFI6, HERC6, DDIT4, HLA-F
Column: jci-136-199528-s279.xlsx-Figure_4G-SYMBOL

Genes (109): ATF5, ZBTB4, MYC, POU3F1, E2F3, MAFF, HIF1A, AHR, CXXC1, PAX5, SMAD2, SP1, CIC, SMAD1, KLF3, NFATC2, ELF1, MXI1, IKZF1, FOXO3, BACH2, MAZ, ZBTB1, JUND, IRF5, TBP, ZNF143, PRDM1, SREBF2, TGIF1, CREB1, EGR2, HLTF, STAT4, NFYA, ARNT, THRB, MEF2C, ETS2, TP53, HIC2, HES1, ZNF589, NR4A2, SPIB, DDIT3, MYBL2, SREBF1, NFE2L2, POU2F2, IRF4, STAT1, TFDP1, CUX1, RELA, POU2F1, ZNF263, KLF4, ZNF274, RELB, STAT3, NRF1, FOXJ2, NFIC, EGR3, MTF1, USF1, SP2, ELK3, ZBTB49, TERF2, SPI1, FOXO1, RUNX1, BCL6, LEF1, MBD2, ATF3, ELK4, JUN, IRF7, TCF4, TCF3, BCL11A, MEF2D, ESRRA, FOS, SMAD3, STAT5A, ARID3A, NFATC3, RREB1, HDX, MYBL1, BRCA1, ARID5B, CTCF, SOX4, NFKB2, CEBPB, NR2C2, EBF1, TF, HMGA1, EGR1, USF2, KLF7, NR3C2, ATF6
Column: jci-136-199528-s279.xlsx-Figure_6B-rN_Inactive_vs_HC; jci-136-199528-s279.xlsx-Figure_6B-rN_Active_SLE_vs_HC; jci-136-199528-s279.xlsx-Figure_6B-rN_Active_vs_Inactive

Paper: PMC13668619
